Paper: PMC13646508
Gene lists read by software from the paper's tables and supplementary files (Rummagene). Names were converted to human gene symbols, whatever the organism studied; row order is not kept.

Column: PBI-9999-0-s002.xlsx-Table_S13-Table_S13_Comparison_of_boll_length_mm_between_parental_cultivars_and_BC4F2_3_Progeny_in_2023; PBI-9999-0-s002.xlsx-Table_S14-Table_S14_Comparison_of_boll_length_mm_between_parental_cultivars_and_BC4F2_4_Progeny_in_2024; PBI-9999-0-s002.xlsx-Table_S15-Table_S15_Comparison_of_boll_width_mm_between_parental_cultivars_and_BC4F2_3_Progeny_in_2023; PBI-9999-0-s002.xlsx-Table_S16-Table_S16_Comparison_of_boll_width_mm_between_parental_cultivars_and_BC4F2_4_Progeny_in_2024; PBI-9999-0-s002.xlsx-Table_S17-Table_S17_Comparison_of_boll_weight_g_between_parental_cultivars_and_BC4F2_3_Progeny_in_2023; and 23 more
Genes (8): C12orf57 C6 C7 C3 C5 C9 C2 C4A
